Source: Rummagene, which extracts columns of genes from supplementary tables. Genes are given as human symbols even where the study used another organism, and not in the table's order.

Genes (37): TMPRSS4 TIMP1 RPL17 VIM TMEM176B KRT8 TSPAN8 EPCAM IFITM1 TMEM176A GNPTG ATP6V0C BACE2 TNFRSF21 IER3 CP SERPINA1 PMEPA1 CKLF GDF15 KRTCAP2 CD82 C18orf32 SLC16A3 IFI30 HLA-DRB5 BSCL2 CTSD CLDN4 FXYD5 COX16 PLOD1 PLAUR SERINC2 ECE1 PLOD2 RNASEK
Column: 41598_2025_11105_MOESM1_ESM.xlsx-S3-Unnamed_1

Genes (9): IER3 BACE2 TSPAN8 PLOD2 COX16 PLAUR SLC16A3 PLOD1 PMEPA1
Column: 41598_2025_11105_MOESM1_ESM.xlsx-S4-Unnamed_1

Paper: PMC12263979
